Gene lists read by software from the paper's tables and supplementary files (Rummagene). Names were converted to human gene symbols, whatever the organism studied; row order is not kept.

Genes (18): ADAMTS8, ADAMTS9, ADAMTSL3, ADCY3, ATXN1, BCL2, BMAL1, FAF1, FUT2, INTU, OSR1, PPARG, PRKG1, RAD51B, SPAG17, TBX15, TNS1, ZNF365
Column: 41467_2020_Article_18883.nxml--Gene
Caption: We identified 39 previously unreported MD SNPs at 3**1**  Genome-wide significant loci for mammographic density phenotypes identified in the meta-analysis of Hologic and GE studiesBetaFAF1OSR1TET3, BOLA3TNS1PPARG—TEX43, LMNB1ATXN1RAB18, MKXPRKG1MRPL17, OR2AG2SSPN, ITPR2RAD51BBCL2FUT2SMIM25MDS2SPAG17TBX15ADCY3INHBB, GLI2ADAMTS9LY86, RREB1ZNF365ARNTLADAMTS8USP44, NTN4ADAMTSL3INTUDUSP4, SARAFNBEA, DCLK1FUT2, MAMSTR

Paper: PMC7547012
